Source: Rummagene, which extracts columns of genes from supplementary tables. Genes are given as human symbols even where the study used another organism, and not in the table's order.

Genes (8): CXCL8, DEFB1, GAPDH, HDAC1, IL10, IL6, KDM4A, KDM4C
Column: pathogens-09-00520.nxml--Genes_bovine
Caption: USA. Specific primer pairs were acquired from Invitrogen and Elim Biopharm (Hayward, CA, USA) (**Table 4**)  Oligonucleotides of inflammatory response and epigenetic genes used in this studyBNBD10DEFB1GAPDHHDAC1IL-10IL-1αIL-6CXCL8KDM4AKDM4CLAPTAPTNF-α

Paper: PMC7399903
